Gene lists read by software from the paper's tables and supplementary files (Rummagene). Names were converted to human gene symbols, whatever the organism studied; row order is not kept.

Genes (2139): TSTD1, CCL2, CCT3, DCXR, DRAP1, HLA-DQB1, GCHFR, SECTM1, CCL3, CAMK1D, CXCL16, GBP2, RFX7, UACA, CCNY, WASF3, ALKBH7, CUTA, ATP6V0B, CTNNB1, SERPING1, TRA2B, HADHB, NDUFB3, ANXA7, KRTCAP2, RASGRP2, SMIM30, WDR70, LILRA5, SNRPD1, SP100, MAFB, UBE2D1, RPL36A, CYSTM1, DDX52, DNAJC7, RHOQ, DDX27, ELP3, CCDC91, TAF1B, ARHGDIB, RPLP2, ATP5MC2, NSA2, PSME1, MARCKS, CD68, HSPA1B, NOP10, C1QB, PPP1R18, RPS14, SKIC3, SETD2, TMBIM4, YPEL2, FAM151A, POGZ, EPS8, KCTD12, TSC22D4, PRKCSH, NDUFS1, RPL23A, MED4, PDCD5, GSTP1, UTRN, COTL1, UCHL5, OSBPL9, PPFIA1, PUM1, PARL, RALBP1, ACTMAP, UQCR11, OSBPL8, C1orf56, HELZ, KIF3A, STAB1, NFIA, IFIT2, PATJ, EIF2AK1, EEF1D, TRIR, EFHD2, MRPS18B, HSD17B4, COX5B, SMC3, SRP9, YIPF4, HSP90AB1, GPI, KLF9, SON, C1orf54, PPP1R2, LARP4B, FKBP5, PPP1R12A, BBS2, RGS1, TMBIM1, STRN3, NINJ1, TMEM33, IRF2, AUP1, ARPC4, PRDX1, NDUFC1, OCIAD2, CKLF, UGCG, PPP2R5E, RPL10A, RAB29, S100A11, KLF2, KMT2C, RYBP, CA12, TWF1, SDHC, ARPC1B, TPGS1, MRPL55, SRFBP1, GHITM, SPAG9, FAM110A, TFAM, CD74, LPIN2, RPL18, HNMT, CWC15, NDUFB1, SELENOP, ERICH1, ETS2, STRAP, UVRAG, ECI2, PLEK, LIPA, RTN4, EPCAM, ISCU, NAP1L1, LSG1, ENPP6, PPIG, TOPORS, UBE3A, MAP2K3, RPS13, SEC61B, EIF4A3, SLC25A6, POMP, GM2A, ANPEP, CCT6A, ATF4, ZNF91, CDKN2AIP, PTTG1IP, ARF6, GCSH, RETN, TBC1D5, ATP6AP1, NDUFS7, MCRIP2, SINHCAF, FGD4, ATP6V1D, CSRP1, LILRA2, LIMS1, RPL37A, TAF7, PTPN18, TPM4, CALM1, ASCC3, MDH2, TMSB4X, RPL41, POLR2G, TCEAL9, COXFA4, FUCA2, C19orf53, RAN, SYK, EDF1, DNAJC4, SPEN, SFPQ, CALM2, RPS2, TACC1, TAOK1, CDC50A, MICOS13, APRT, TMBIM6, NOP53, SCP2, TAPBP, MTR, HINT1, OGFRL1, IGSF6, GOLGA2, PLAAT3, POLR2J, ZBTB38, SOCS3, SMCO4, CLIC1, TUBA1A, TTF1, SULT1A1, NUP160, CD1C, RAB8A, NUMA1, TMEM256, MIS18BP1, SF1, FMN1, AFF4, ATP5MF, MTDH, CHMP4B, GNPAT, NFKBIZ, TSPAN33, TCF25, GOSR2, AKIP1, PDZK1, DNAJA1, MEA1, TRMT1, JUN, WIPF2, ARHGAP18, NUP62, RLF, RPS29, KMT2E, SUDS3, USP53, DDX3X, TUT4, PLIN2, RNF7, CBX5, RPN2, LTV1, RPL26, NME3, SEC31A, CMBL, CIMAP1B, FXYD5, MEF2A, TRIM44, NDUFB7, BHMT, CPSF2, PFN1, EIF4G2, ELF1, JOSD2, BTF3, ARAP1, SPAG7, SAMSN1, LTBR, CBX1, MOCS2, ADH5, EIF4E, ANAPC11, JAK1, THEMIS2, RELA, CDC27, NDUFB2, ALCAM, MDH1, SLC25A37, CDC26, CCDC186, AP1S2, PCBP2, NRP1, MRPS30, GNS, ANK3, MTLN, UCP2, SNX3, MAN1A2, PPP2R2A, MAF1, SOS2, MCTS1, BANF1, SORL1, NAAA, PNRC2, ARPC2, NBR1, CCL4, TMEM219, MGAT1, PFDN4, BID, EIF1, GMFG, HNRNPA1, CBX3, HSDL2, KRR1, ENPEP, PACS1, SAT1, RPL12, RPL36, CUBN, UBXN4, DHRS4L2, CHCHD2, JMJD1C, GPSM3, PCGF5, ATP1B1, UBC, ARFGEF1, PTPRA, VCL, NDUFB8, TSPAN4, RASSF3, RPL27, TSLIG2, PSEN1, SLC22A2, CXXC5, TUG1, BRI3, PDCD4, UQCRQ, EPB41L3, SMAP2, QPRT, ARF1, BORCS7, UBE2R2, RNF145, CSTB, HNRNPC, KIF2A, APP, TMEM9B, AIG1, TMCO1, UBE2W, PAFAH1B1, GUK1, GNG2, POLR2F, DENND10, GALK1, MIA2, ATP6V1B2, PTPRO, HIGD1A, ARPC3, LYZ, ZNF524, IL17RA, APOBEC3C, KIF21A, PSME4, TOMM22, TNFSF10, WASF2, FERMT3, ANXA11, DPM1, RPL22, LSM2, ZNF638, RBMX, SH3BGRL3, SMG1, FCHO2, CD151, RPS15, PRR13, TIMM8B, CD47, EIF4A2, ZNF639, RAB3GAP2, NDUFA2, BBX, SPATS2L, RPL5, LBR, ZNF766, CHORDC1, ADGRE5, CLEC12A, PILRA, ACAA2, CAPG, NUCB1, TREM2, ZBED11, SFT2D2, PEA15, CEP78, CISD2, APBB1IP, WBP4, ALDH6A1, IFI30, NR2F1, GNAI2, RHEB, C1orf162, CCDC12, MBD2, RSL24D1, RPS12, FRA10AC1, CAMTA1, TMEM52B, CHD2, FNIP1, CD83, OCIAD1, DYNLRB1, YME1L1, BTN3A2, ARHGAP5, VPS4A, FUNDC1, NICOL1, ZNF652, HERC1, PCM1, RAB32, MORF4L1, RNF141, ABRACL, TRIM38, NDRG3, ZNF518A, MYD88, OPA1, IER3, ARRB2, FXYD2, EEF2, MYDGF, RPS6, SLK, DDX21, JAML, ATG14, SARAF, NBDY, LSM14A, RIOK3, RPS24, GNPTAB, ANKRD12, JUNB, TMEM59, HBP1, RPL11, MYO1G, TNFRSF14, PSME2, SACM1L, LCP1, LY96, PSMD1, ACTR3, ELOC, LYRM2, TAF10, DPP8, ANKRD13A, GRK2, RPL6, PTAFR, ATOX1, COPB1, NAIP, RBM3, CASP1, YWHAZ, IGSF21, PABPC4, PABPN1, GPR108, NEMF, CHLSN, RASSF4, SUSD6, CALR, CXCL3, HNRNPH1, SCAMP2, HSPA2, TENT5A, LSM6, NPR3, RBMS1, HLA-DQA1, BEX3, BAZ2B, DHX15, BRD2, PRDX5, PRELID1, ACAA1, ATP5PD, RPL27A, CREB5, RNH1, C1orf35, SAR1A, OFD1, SPCS2, BHLHE40, PMVK, FYB1, SLC4A7, RPL38, TMEM160, CDC37, NDUFB11, NFIC, MAF, ENSA, ATP6V1G1, ZNF593, LGALS9, AGTRAP, EGR1, ZNRF2, CYSLTR2, GTF3A, CHCHD1, TYMP, RXRA, NUDT16, ZNF33B, GPX1, H1-2, NUMB, GPALPP1, PCNA, SBDS, UBALD2, VEZF1, PPP1CC, MRC1, NAA38, PRKDC, GIMAP4, COX7A2L, CLNS1A, CIB1, LPGAT1, CSNK2A1, FMNL2, RAB11FIP2, PTN, SH3GLB1, ANTKMT, SLC25A29, SNW1, BACH1, VCAN, ATF3, CCND1, OAZ1, RPS3, DCAF12, FBXW7, MTF2, COMMD6, UQCC5, COXFA4L3, PSIP1, MRPS18C, OSTM1, VSIG4, YWHAQ, ECH1, BEX4, ZNHIT1, ZNF148, SNX27, CD52, PKM, ATP5MK, SMARCA2, SRP14, PBLD, TMA16, FIS1, PAK1, PYCARD, PPP1R7, CSTA, TOP1, HMGN2, PFDN1, DNAJB14, EPRS1, CLEC7A, NONO, CALM3, FMNL1, PTPRC, DHRS4, MNAT1, TALDO1, GSDMD, FNDC3B, SH3BP2, ATP5PO, PHTF2, EIF5, PLXDC2, TLN1, SYNJ2BP, IFI16, GAPT, RNF181, ASS1, LYSMD2, CLTA, RHOB, FUS, ATRX, HMGB1, WBP11, ATG12, ADD1, MSR1, PAK2, ADAP2, RPS25, TGIF2, COX7C, SEM1, UPP1, FCGRT, SELL, BRD8, NKAP, CLIP1, NOC3L, TWF2, RSRC1, TYROBP, SLC43A2, PSMB8, TIMP1, SEC14L1, SPTLC2, GNB2, EFCAB14, NDUFA12, RPL21, RSRC2, MRPS34, VNN2, ATP5F1D, SERF2, HES1, TRMT6, PPP1CA, UGP2, UQCRFS1, TMEM42, PARN, ADD3, IL32, POLR2B, SKP1, TBXAS1, CEP97, DDIT4, GSTO1, NIN, UBE2E2, LAMTOR2, TRAPPC2L, TMEM230, SNRPB, RSL1D1, RBM39, DMXL2, VCP, MPST, PHF3, CD93, UROD, FAM174C, TRIO, PKN1, HLA-DPB1, PNN, NENF, RTF1, NOLC1, LIMD2, SUPT7L, VMA21, CWC22, CD44, CISD3, NBN, FCGR2C, PSMD13, KHDRBS1, CEBPZ, ATRAID, PCK1, TMX4, TMSB10, ARL5B, ILK, CISD1, ARL6IP1, PLEKHO2, MRPL13, SCAND1, SUGT1, C12orf57, ANAPC13, SMIM20, LRRK2, ENTPD1, AKAP12, COX20, PHF20L1, TMEM14C, ASXL2, BACE1, SEL1L, ACTR2, RPS18, GON4L, LSM5, TAX1BP1, THRAP3, YY1, DPM3, AIMP1, FUOM, CCNL1, RNF130, SUGP2, LRRC25, H1-10, TK2, RAD21, PTGES3, EIF2AK2, RASGEF1B, A2M, SRSF5, ELOB, SPP1, BPTF, BUD31, S100A4, EIF3G, C5AR1, MAN2A1, TRMT112, MICU1, FNBP4, HSPB1, VIM, FOSL2, NACA, USP14, RPL17, SPTBN1, VPS13C, AKIRIN1, EID1, RPF1, LPCAT2, RSF1, KDM5A, PDHA1, SF3B5, PRAM1, MZT2A, HNRNPAB, TCEAL4, RDX, KPNA3, ZNF791, MRPL40, CAST, TNFRSF1B, LAP3, NKTR, CELF1, SKIL, GUCY1A1, TRIM33, MYL12B, RTRAF, CNTRL, ABI1, CD36, IRAK4, NANS, CPED1, GRK3, TRIP11, MGST1, PPDPF, MAGT1, GINM1, ZCRB1, HIF1A, IFI35, DOCK2, NDUFS6, UQCRH, CFAP97, AP3B1, FMO1, USP16, TUBB4B, CSK, MZT2B, MIOX, GPNMB, GPBP1, FPR1, TMT1A, HLA-DMA, SEC61G, GUSB, POLR1F, ARLN, MT-CO3, ARPP19, BHLHE41, SAP18, RPS27A, PSMD4, IFITM3, LYRM4, GLYAT, DDX60, SPTY2D1, SET, SRSF9, PGD, RPL19, HLA-DPA1, PHACTR4, RPS20, TMOD3, CCT8, CARD16, TNFAIP3, MRPS21, EIF3A, RAP1A, THAP5, CCSER2, CXCL12, CFD, TMEM167A, LDHA, ACSM3, PPP2R5A, GIGYF2, SERBP1, GYPC, DRAM2, MRPL28, DEFB1, PDCD6IP, DICER1, HPD, ZBTB10, DOCK8, RPL36AL, RHOC, PIK3R1, IDS, ITM2B, CGRRF1, YWHAB, HERPUD1, NAT10, RIPOR2, DNM1L, U2SURP, RPS19, PCP4, ACIN1, PSMB9, COMMD10, RNF11, COX7B, MRPS6, SRSF11, DBI, COMMD3, TMEM106B, A1CF, DCN, TPI1, REXO2, SFSWAP, SERP1, RPL34, CXCR4, NAMPT, PLAC8, SNX17, CSKMT, TCP1, UQCRB, ATP2B1, FAM13A, ARF3, RPLP1, PARP11, RPS21, ALDH3A2, VRK2, EEA1, LYN, SPI1, REL, ERN1, PNISR, METAP2, EBAG9, UQCR10, MARF1, CLK1, NOSIP, RBBP6, PSMD8, MTCH1, AKR7A2, CMTM3, CFP, CHD9, GPR183, SRA1, MKNK2, CEP350, TPR, COMT, MYH9, PANK1, FAM177A1, RESF1, DNMT1, THY1, LYPLA1, SNRPB2, TLE4, DOCK10, IFITM2, GPR65, ASAP1, GCC2, PQBP1, PARP14, EPSTI1, DAZAP2, RB1CC1, IER3IP1, IL18, MAVS, RPS3A, TMEM147, CPVL, PDZD8, REV3L, COL27A1, UFD1, TAGAP, LTC4S, RAC1, HLA-B, SPRY1, DNTTIP2, VAMP5, RPL15, MRPL51, SRP72, MARK3, EP300, FLNA, DNAJB1, MSN, ZYX, IRS2, MGST2, HLA-DRB1, SEC63, ACER3, HLA-E, MRPL32, IFNAR1, NOL8, XBP1, MT-ND3, UBE2J1, CYCS, EIF1B, NQO2, ZNF317, LRRFIP1, ENTPD5, TCF12, SSU72, ITGAX, S100A6, SBNO1, HSPA1A, TAOK3, HNRNPR, YTHDC1, ARHGAP25, APC, CYBA, S100A12, SDHB, PTPN6, RPL7A, CAPRIN1, ATF7IP, LTB, H2AZ1, CRYAB, TUSC2, PIN1, TMEM14B, COX17, PPP1R10, ALDH9A1, TPRG1L, SLC12A1, MRPS33, NPC2, HAX1, PTDSS1, STIP1, PEPD, RB1, LY6E, USP33, FRMD4A, BRD7, HLA-DOA, EIF3M, CHD3, NCK1, HELB, SF3B1, GATM, SLC13A1, GIMAP7, CLINT1, HSPA4, TIMM10, CFLAR, PICALM, MOB3A, FAM50A, WWTR1, S100A9, MRPL36, NAA35, GGNBP2, RPL28, ZFC3H1, SFT2D1, NR4A1, BDP1, TPRKB, VPS4B, GTF2H5, SERPINB6, RPS7, BAZ1A, SELENOS, MYL12A, SLIRP, SRI, RPS17, RPL7L1, NIFK, CMTM7, CAPZA2, BRK1, AMD1, ABI3, FGL2, ACSL4, EVI2B, FNBP1, LSP1, CNOT4, SEC23IP, CD300A, RPL32, NAGA, TUT7, AKAP9, DNAJC10, KNOP1, SUZ12, TPM3, SNX5, SAFB2, ZFAND5, PTMS, RPL30, SUPT5H, PCMTD1, NDUFS5, CD37, SESN3, TPD52L2, RPS23, TM2D3, BIRC3, CCNK, GGTA1, FAU, CEP63, UQCRC1, MIF, BLVRB, GADD45A, HMGN3, PSMB10, SERPINA1, ARGLU1, SEPHS2, ATP6V0D1, NR4A2, KLF13, SOX4, AKR1B1, SMIM10L1, KIF5B, CCAR1, ATP6AP2, CES2, PNRC1, SIKE1, MRPL54, XPC, EPC1, SCRN1, NUDCD2, LARP1, EIF4B, PSAP, STAG2, NIPSNAP2, COMMD8, RPL13A, RAB3GAP1, SPECC1, PSMA4, YBX1, PGLS, CORO1A, F13A1, ETFB, LCP2, CLU, PPP1CB, HSPA9, UBE2K, LSM7, COA4, POLR2C, DHX36, HP1BP3, ALDH3B1, TENT2, DNAJC9, TXNDC17, WASHC4, SULT1C2, STAM, IFT57, RNASEH2C, DGCR6L, AOC1, TKT, IL1B, GABARAPL2, GSPT1, SOD1, PTBP3, RIMOC1, AGMAT, TBC1D9, PIH1D1, CTTNBP2NL, PHF11, RPS11, BNIP2, RPL4, KIAA0232, GADD45G, PTPN11, GATAD1, SLC2A3, SPARC, NRIP1, SMARCA5, WSB1, ZNF644, ATP6V0E1, CEP170, MRPL52, ADRM1, NDUFAF3, CYTH4, NDUFAF8, SUMO2, CAPNS1, RPL3, MT-ND4, PRMT2, ATP5MJ, POLR2I, PDZK1IP1, C1QC, RPL13, NCBP2AS2, BTG1, EMC3, ILRUN, TBC1D22A, CELF2, GLA, PPIL4, ERBIN, CCL3L1, TIMM13, NPEPPS, GMFB, MESD, BCAP31, HLA-DRA, DYNC1I2, SMC6, DUSP22, VMP1, ARL6IP4, BKGD, FOSB, SSH2, DDT, MRPL11, HSPA5, ZFP91, PSMG3, CACYBP, ZNF217, ERCC1, RBL2, COX7A2, PLCL2, MACO1, PRKACB, PDXK, MRPS7, DDIT3, SNU13, GLO1, SUB1, OST4, GRB2, TCF4, VIRMA, GLG1, SMDT1, ANP32B, NDUFA3, HNRNPK, EZR, SYNE2, SNX10, SLC25A5, MAPKAPK3, SCAF11, DGKD, RPS4X, PPP6R2, TMEM205, VPS28, LEPROT, ICAM3, UBE2L3, MSRB2, RACK1, REEP5, BLOC1S1, FIP1L1, MSRB1, PIK3CB, LMAN1, CHMP4A, ERLEC1, UBB, METTL23, ETF1, PPP2R1A, MBNL1, C19orf38, EIF5A, CCDC90B, PSMD7, ANKH, PLXNB2, LACTB, ANXA5, ROCK1, C6orf62, PRPF38B, DGUOK, EIF3K, OSBPL1A, PKN2, GABARAPL1, TXN, PPIA, ADISSP, HSPE1, BUB3, NFE2L2, GLUL, COX8A, LMAN2, STX6, RWDD1, GPR155, NDUFS8, TXNIP, MT-ATP8, BCLAF1, TREM1, PARP4, EVL, DAB2, HPCAL1, SHTN1, RIPK2, PDGFC, MT-ND4L, CHCHD7, PSMB1, CLPTM1L, CACUL1, ZFP36L2, RPL7, RNF144B, MYADM, LAMTOR5, AURKAIP1, GUCY1B1, S100A8, CNPY3, MFSD1, NUDT3, GCA, RFC1, ITGA4, HSPD1, MBP, MT-ND5, EPB41, CAT, MGST3, ICAM2, AAK1, GALM, MT-ATP6, TOMM7, FAAP20, CYTH1, CHD1L, NCF2, CLEC2B, MT-ND2, ANP32E, RNF168, PTPN1, PMF1, MXD1, VSIR, TMEM50A, MAPK6, STMP1, CRIP1, PCBP1, NREP, JUND, PEF1, MT1H, EEF1B2, PFDN5, STARD7, USP47, LIG4, NFE2L1, MPEG1, GADD45B, RNF213, UBE2B, SPCS1, GTF3C3, MYL9, PLAGL1, EIF5B, NIT2, SELENOT, PTPRE, ARL6IP5, PSMB3, TBCA, HSBP1, PSMA7, USP9X, ARB2A, LILRA1, RPL22L1, TUFM, NAA10, MT-ND1, IER2, HLA-DMB, MT-CYB, STX7, ZFR, PFKL, ARID4A, SCN9A, SPAST, GNPTG, LSM10, GDF15, HNRNPA3, PHAX, MAP3K2, DYNLT1, TMEM176A, EIF3H, HLA-DQA2, KRT10, NSD3, EIF4A1, DUSP23, ITSN2, TMEM208, UBA52, SPRTN, HCST, P2RY13, AP2S1, FCER1A, RALA, RMDN1, ARIH1, SGK1, GABPA, HERPUD2, ASGR1, BRI3BP, S100A1, SLC5A12, EAF2, PTRHD1, RRP15, ARL4C, GNG5, TTC3, OPTN, PRDX6, MT-CO1, IFT54, SLC38A1, GPN3, AFG3L2, CDK11B, REX1BD, CTSS, PAG1, FAM13B, ARHGAP30, CD53, THUMPD3, IFNAR2, USF2, TIMMDC1, NOL7, IMMT, PREX1, TGOLN2, IGFBP7, PRP4K, FCER1G, RPS10, RANBP1, SMU1, KIAA1586, TSPYL2, HNRNPH2, TET2, SEC11A, MID1IP1, FCN1, IFNGR2, SSRP1, TCIRG1, MME, UPF2, PSMB6, MYOF, KTN1, RPL8, PPP6C, HNRNPD, TTC1, MGP, PCBD1, OSTF1, ETV5, SETX, UBXN1, FBXL5, CD48, TCERG1, H3-3A, SREK1IP1, ARMCX3, FTH1, H4C3, RNASET2, GOLGA4, SLC16A9, ANXA1, SDHD, NOP58, EIF2S2, LARP7, TNRC6A, ANAPC15, ERH, XRCC5, S100A10, XIAP, CD163, IGBP1, DNPH1, DYNLT3, PURA, GPX4, ST3GAL5, MYLK, PRPF40A, SELENOH, WDR43, EEF1A1, PCNP, VPS35, MAP1LC3B, DDX60L, CIRBP, POLR2L, PTGR3, LY86, SAMD9, CDKN1C, ADGRE2, EIF4G3, HBEGF, UBE2G2, UMOD, GPATCH11, VPS29, ANKRD46, PIGT, RPS9, ACTB, PSMA1, ST3GAL6, PPM1K, ATP5MC1, AMZ2, IRF5, SRRM1, EBP, ACAP2, CCNC, ACTN4, HSP90AA1, ATP5IF1, C9orf72, SGMS1, SNX6, DST, EXOSC8, PRRC2C, SDCBP, MRPL27, RPL29, CDC42SE1, COX14, ERP29, GAS2L3, RBX1, SPART, ATP5MG, ARHGEF12, ACADM, KARS1, HIGD2A, MT1G, AP1B1, COPS2, SLC40A1, CUX1, TMEM192, COPS9, PTPN2, CHD6, LILRB4, UBTF, EIF2S1, CLDN1, SLC8A1, FUNDC2, ANKRD44, NFKBIA, PLEKHB2, RPL35A, LUC7L3, CTSA, EIF3D, CEP57, ERGIC3, VAPA, JTB, ARL1, GNB1, CNIH4, CD81, PRPF6, CASP4, RIF1, GOLIM4, HMGB2, ZFP36L1, ARHGAP4, TIMM17B, ARF5, LLPH, CGGBP1, UTP23, EIF6, RPS4Y1, FKBP2, ARID5B, CENPX, SLC16A3, TTF2, PDCD6, ZFAND6, COX6B1, MT2A, GNA12, RPS6KA3, SLC3A2, MMP24OS, ST13, CYRIA, C12orf43, DDX1, NDUFAF2, FAM229B, ZC3H7A, PRKAR2A, RAB5IF, ATG3, PNKD, AP3D1, VAMP8, HK1, POLE4, WDR83OS, ELF2, TMEM43, SERPINB9, PABPC1, UBQLN1, KDSR, CEBPD, COX4I1, PTP4A2, PSME3, TRIM56, NSMCE3, RPL35, TMF1, CSF3R, FRMD4B, PLEKHO1, RPSA, CNN2, SKAP2, IVD, TSC22D1, SMIM7, TMEM258, SPPL2A, FLRT3, NUCKS1, FGR, RAB12, IFI27L2, ADCY7, XAF1, MRPL41, FLII, MIER1, MOB1B, RABAC1, SCPEP1, CALHM6, ACBD5, SNRPE, IMPA2, CD84, UBE2L6, IL15, RPS28, NDUFS2, CEBPB, SDF4, SUCLG1, COX6C, KLF3, UBL5, SPINT2, RPA3, TESC, RAB2A, BBOX1, MT1X, METTL5, RPS27, MYL6, PLP2, AXL, FAM117B, ITPRIPL2, ETV6, NAA50, SAT2, RBP7, REST, DNAJC1, UGT2B7, ST6GAL1, CCNG2, CHCHD5, MAL, EIF3E, BLOC1S6, CEP83, MCL1, MT1E, ZNF609, LPAR6, DENR, AIF1, GSN, STXBP2, NRBF2, TM9SF2, RPL37, SNRPF, CDC42SE2, TMEM123, ASPDH, IL13RA1, GADD45GIP1, DTX3L, HHEX, USP8, SMAD4, MNDA, COPE, HSP90B1, PBRM1, SHMT1, PLTP, PHIP, OSBPL11, CREB3L2, LGALS2, CD14, FTL, MTPN, PBX1, USP15, GNL3, CXorf38, SNRPD2, HSPH1, HERC5, DPH3, RELL1, WTAP, MPHOSPH10, ATP5F1E, PDIA3, RPL9, DNAJC8, CLTB, SHOC2, RBBP4, NPM1, USO1, GSK3B, PLK2, ID2, CYBB, ZFHX3, C5orf24, IL1RN, EIF4EBP1, NCOA3, WDR1, OLR1, RPL24, RPL14, WASL, ASAH1, SDCCAG8, AGXT2, GABARAP, CANX, EMP3, DNAJC3, FXR1, SP110, XRCC6, CAB39, IPO5, KRAS, ZC3H15, ZNF706, CTSB, CD55, HSD17B12, SLC25A46, EIF3J, PPHLN1, PRKRIP1, CUL2, CFL2, RBP5, CIAO1, SAMD9L, SPRED1, RPS16, ZRSR2, ZNF33A, TM2D2, ITPR2, PARK7, UBE2D3, APLP2, ARID1A, KIAA1191, SOCS4, NRDC, TRAPPC1, NUDT15, NUCLEOLIN, PBDC1, CDC5L, EMC10, RARS1, MRPL19, ZRANB2, HLA-C, CTNNA1, LSM8, THOC2, TNFAIP2, SS18L2, LGALS1, CDA, CHD4, CCDC50, ALDOB, NDUFA11, JPT1, NDUFA1, MGAT4B, IKBIP, LDHB, CSF2RA, BNIP3L, TBL1X, RBPJ, POLR2E, FCGR2A, COX6A1, SMC1A, HNRNPU, ALDH5A1, ESF1, ATP5ME, PLS3, C12orf75, ANXA2, MAP2K2, CFL1, IWS1, RPS8, CXCL8, TMEM107, RHOA, SLU7, CRK, RPL10, ZNF281, RSRP1, TMEM259, YWHAE, VMO1, EMB, IQGAP1, KPNA4, DPY30, CLEC4A, CHAMP1, FABP5, ZNF143, RPS5, CD63, BBLN, STX11, CITED2, CCNB1IP1, DDX10, C1D, LAMTOR1, PSMD3, TFEC, YPEL3, RTF2, SENP6, ZNF292, TSPO, MGMT, MT1F, PPP2R3C, BAX, ISG15, NFS1, NUDT22, MRPL23, FAM32A, RPS15A, LST1, GLUD1, RAB10, ATP1A1, RHOG, EIF4EBP2, RUNX1, RPL39, PUM3, VAMP2, SYNGR2, SREK1, S1PR4, PAWR, GTF3C6, NDUFB4, RPS27L, ELP6, PSME3IP1, H2AJ, TMED4, CDKN2D, CCND2, GPRIN3, HACD4, SCNM1, SLC66A3, FNDC3A, MTMR6, SPN, SLC39A10, GAPDH, SSR4, GET3, SUMO1, DEK, LRP1, RDH11, SLC11A1, MPLKIP, BRIX1, CS, NCF1, PRNP, BTF3L4, NIPBL, SGMS2, EIF3F, DDX23, ALAS1, SRP19, FAM162A, GOLGB1, NASP, EIF3I, NOP14, NCOR1, CCL4L2, SRPK2, BOD1L1, TOX4, SF3B6, RPL18A, DHRS7, RPS19BP1, SRPRA, CD9, FKBP8, SPCS3, RECQL, NEDD8, ANGPTL3, PSMB4, NDUFS4, CWF19L2, SAMHD1, SWAP70, SLC4A4, UBE2D2, ROCK2, EIF3L, ARL4A, TIA1, DDX50, GNL2, STING1, TMA7, APOL6, GNAS, LAMTOR4, PTEN, CHMP2A, USP1, IMP3, ZC3H14, CTCF, GSTK1, TMEM47, DHX38, FABP1, APOL3, DCAF11, BAZ1B, CALD1, SLCO2B1, CHMP2B, TBCK, CHTOP, PGAM1, HLA-DRB5, PET100, CCDC88A, NUP214, NAPA, NDUFAB1, FLI1, PPP2CA, B2M, MRPL57, EIF2AK4, STK17A, ANAPC16, ITGB2
Column: Table_10.xlsx-MON-gene_id

Paper: PMC8085501 (part 3 of 12)
